Paper: PMC9036134 (part 27 of 32)
Gene lists read by software from the paper's tables and supplementary files (Rummagene). Names were converted to human gene symbols, whatever the organism studied; row order is not kept.

Column: mmc7.xlsx-TableS6-Unnamed_202
Caption: We performed MEGENA on the transcriptomic data corresponding to each sex (Tables S5 and **S6**)  Table S6. Male ferrets: MEGENA network module composition, related to Figure 4
Genes (192): ACACB, ACTR1A, ADCY9, ALCAM, ANKAR, ANKRD65, AP1B1, ARHGAP17, ARID1B, ARPC5L, ARPP21, ARSI, ASB13, ASMTL, ATP2B3, B3GNT7, BCAS4, BCL7A, BCO2, BEGAIN, BEND5, BLK, BLNK, C14orf93, CALML6, CAMK2A, CARMIL3, CBX2, CCDC25, CCM2L, CCR6, CD19, CD22, CD40, CD72, CD74, CD79A, CD79B, CELSR1, CIITA, CLEC17A, COL6A3, COQ8B, CTDSPL, CTSH, CXCR5, CYB561A3, CYB5D2, DCTN1, DHX32, DKK1, DNAJA3, DNASE1, DUSP26, DUT, EAF2, ELL3, ENPP6, ENTREP3, EPO, EPS15L1, ERCC2, FAM167A, FAM219B, FAM3A, FAM43A, FAM53A, FBLN5, FCRL1, FCRL5, FKBP7, FLAD1, GAB1, GALK1, GLIPR1L2, GPC2, GPN2, GRB7, GTF2F2, HDDC2, HEYL, HIP1R, HLA-DMA, HLA-DOB, HLA-DRA, HVCN1, ICA1, IDNK, IFITM5, IFT140, IL21R, INKA1, IRAG2, JADE3, KASH5, KCNH3, KIF12, KLHL14, LIG3, LIMD1, LSR, MAB21L1, MAGEH1, MAPK8IP2, MKS1, MON1A, MPPED2, MRGPRF, MRPL34, MS4A1, MYB, MYO1E, NAGA, NAPSA, NEIL1, NKPD1, NOPCHAP1, NOXA1, NR2F6, NXPH3, OGG1, PACC1, PAK4, PAX5, PBK, PBXIP1, PCGF2, PEA15, PGF, PISD, PITPNM1, PLD4, PLEKHA2, PORCN, POU2AF1, PPARA, PROX1, PXDN, PYM1, RAB4A, RAG1, RAG2, RAPGEF1, RASD1, RHOBTB2, RNF215, RPH3A, RRP8, SCIMP, SDC4, SELENBP1, SELENOW, SFRP5, SH2D6, SH3BP5, SHD, SHMT2, SLC15A2, SLX4, SPATA24, SPOP, ST14, STAP1, SWAP70, TCF3, TERT, TGIF1, TMEM132A, TMEM278, TMPRSS6, TNFSF4, TOP3B, TP53I3, TP73, TRAPPC6A, TRIM45, TRIM62, TSACC, TSPOAP1, TXNDC16, UQCC2, UST, VAV2, VPS18, VPS52, VWA1, WDFY4, ZDHHC14, ZNF318, ZNF502, ZNF592, ZNF70

Column: mmc7.xlsx-TableS6-Unnamed_203
Caption: We performed MEGENA on the transcriptomic data corresponding to each sex (Tables S5 and **S6**)  Table S6. Male ferrets: MEGENA network module composition, related to Figure 4
Genes (66): ABCA5, ADCK1, ALKBH3, ANTXR1, B3GNT5, BCL11A, BMP2, CD200, CD38, COBLL1, CSTF2, CUTC, CUZD1, DCLRE1C, DCTD, DHX35, DNAL1, ELOVL5, FCMR, FZD2, GALNS, GSAP, HAAO, IMPA2, IPO13, IRF8, KCNQ5, KCTD1, KLHL20, LRCH1, MARVELD2, MBD4, MCCC1, MCF2L2, MDC1, MOAP1, MSANTD4, MTM1, MTPAP, MYL4, MYO10, NCOA5, NEK8, NFE2L3, NKRF, PACRGL, PGAP6, POLR1E, PRR30, PRSS12, RASSF9, RETREG2, RNF122, RRH, SLC25A25, SLC38A11, SYN2, TARS3, TEF, TMEM120A, TMTC2, TNFRSF21, UTP6, ZBTB5, ZNF133, ZNF385C

Column: mmc7.xlsx-TableS6-Unnamed_204
Caption: We performed MEGENA on the transcriptomic data corresponding to each sex (Tables S5 and **S6**)  Table S6. Male ferrets: MEGENA network module composition, related to Figure 4
Genes (20): ADCYAP1R1, ADGRG5, CAMK1, CCDC86, COQ8A, CRTAM, CYP2B6, CYTH3, DHRS7, EPN2, EPX, FAAH, GTF2E1, IL5RA, INPP5B, KCNK13, PLEKHA6, PRG2, PVR, TGM2

Column: mmc7.xlsx-TableS6-Unnamed_205
Caption: We performed MEGENA on the transcriptomic data corresponding to each sex (Tables S5 and **S6**)  Table S6. Male ferrets: MEGENA network module composition, related to Figure 4
Genes (16): ATP6V1G3, CCR3, CDK5R1, CYSLTR1, DHRS9, FCRL3, GALNT7, HRH4, LRRC3, PAFAH2, PSRC1, PTDSS1, RAB44, SARDH, STX3, ZNF879

Column: mmc7.xlsx-TableS6-Unnamed_206
Caption: We performed MEGENA on the transcriptomic data corresponding to each sex (Tables S5 and **S6**)  Table S6. Male ferrets: MEGENA network module composition, related to Figure 4
Genes (64): ABL1, ADGRA3, ADGRG1, AFAP1L2, AGFG2, BAMBI, BCAS1, BCAT1, CCDC102A, CCL5, CD80, CDON, CFAP54, CHCT1, CLDND2, CLSTN3, CUX2, DCSTAMP, DKKL1, DOK4, DRC1, DSP, FASLG, FXYD2, GNLY, GPR55, GRPR, GZMA, GZMB, GZMH, GZMK, HAVCR2, HSPG2, HTRA1, IL2RB, ITPRIPL1, KCNMA1, KLRD1, KLRF1, MFGE8, NCR2, NKG7, NYAP1, PBX3, PODNL1, PRF1, PTPN4, RAB19, SAMD3, SDK2, SEPTIN12, SFTPB, SH2D2A, SIGLECL1, SLAMF7, SPARC, SPNS2, SPRY2, SYTL2, TBKBP1, TBX21, TIGIT, UAP1, XBP1

Column: mmc7.xlsx-TableS6-Unnamed_207
Caption: We performed MEGENA on the transcriptomic data corresponding to each sex (Tables S5 and **S6**)  Table S6. Male ferrets: MEGENA network module composition, related to Figure 4
Genes (11): ACSL6, AMOT, CLDN5, DNAH3, FSCN1, INHBB, NCR1, NOS2, RAPGEF3, TACR1, THSD7B

Column: mmc7.xlsx-TableS6-Unnamed_209
Caption: We performed MEGENA on the transcriptomic data corresponding to each sex (Tables S5 and **S6**)  Table S6. Male ferrets: MEGENA network module composition, related to Figure 4
Genes (13): BHLHA15, CCR10, CSNK2A2, DERL3, FKBP11, GMPPB, GOLM1, JCHAIN, MZB1, PRKCI, SEC11C, THAP8, TNFRSF17

Column: mmc7.xlsx-TableS6-Unnamed_211
Caption: We performed MEGENA on the transcriptomic data corresponding to each sex (Tables S5 and **S6**)  Table S6. Male ferrets: MEGENA network module composition, related to Figure 4
Genes (27): ABCG2, ANAPC5, AP1AR, CCDC18, CD34, CEPT1, CYP27B1, DECR1, DOP1B, GPT2, HOMER1, MTMR7, MYL10, NEU1, NFX1, OTUD4, PER1, PNPT1, PTPMT1, RAD50, RBMX, SUOX, TATDN3, TPST2, TRMO, UBE4B, USP42

Column: mmc7.xlsx-TableS6-Unnamed_212
Caption: We performed MEGENA on the transcriptomic data corresponding to each sex (Tables S5 and **S6**)  Table S6. Male ferrets: MEGENA network module composition, related to Figure 4
Genes (21): ALDH7A1, ARHGAP6, C4orf33, CD83, CORO6, EML6, FAM234B, FYCO1, KLHL6, LAMP3, LGALS12, MAP2K1, MARCHF9, MVB12B, NEURL3, SMAD3, SMU1, TET1, TMEM106C, TMIGD2, WDR77

Column: mmc7.xlsx-TableS6-Unnamed_213
Caption: We performed MEGENA on the transcriptomic data corresponding to each sex (Tables S5 and **S6**)  Table S6. Male ferrets: MEGENA network module composition, related to Figure 4
Genes (18): AHCYL2, CRYBG3, DEF6, DNPEP, ENPP4, GPD2, RASAL3, RGMB, RHBDD1, SCN2B, SDHAF4, SIRAL1, SPAST, TM7SF3, VPS35, ZFAND4, ZFYVE21, ZNF75A

Column: mmc7.xlsx-TableS6-Unnamed_214
Caption: We performed MEGENA on the transcriptomic data corresponding to each sex (Tables S5 and **S6**)  Table S6. Male ferrets: MEGENA network module composition, related to Figure 4
Genes (14): ADHFE1, C16orf46, GALNT6, GPD1, INTS6L, NSL1, PDE7A, PGBD2, PPM1K, SLC25A30, TMEM17, TRAF5, TSPYL2, XPNPEP3

Column: mmc7.xlsx-TableS6-Unnamed_215
Caption: We performed MEGENA on the transcriptomic data corresponding to each sex (Tables S5 and **S6**)  Table S6. Male ferrets: MEGENA network module composition, related to Figure 4
Genes (19): APH1A, CHMP6, FANCG, FZD4, GRIK5, HSD11B1L, INCA1, MMS19, MTHFSD, OSGEP, PCED1A, PRRT1, SPTBN4, TM7SF2, TPM2, TRMT2B, UBE3D, WDCP, ZMYM3

Column: mmc7.xlsx-TableS6-Unnamed_216
Caption: We performed MEGENA on the transcriptomic data corresponding to each sex (Tables S5 and **S6**)  Table S6. Male ferrets: MEGENA network module composition, related to Figure 4
Genes (13): ADPRS, ARHGEF4, DKC1, GTPBP4, NOL6, NOP2, NOP56, PNPLA4, PNPO, POLR3D, PPRC1, PUS7, RSAD1

Column: mmc7.xlsx-TableS6-Unnamed_217
Caption: We performed MEGENA on the transcriptomic data corresponding to each sex (Tables S5 and **S6**)  Table S6. Male ferrets: MEGENA network module composition, related to Figure 4
Genes (62): ABHD13, ACADVL, ACAT2, ALG2, ALMS1, ARHGEF15, ATP5MC1, ATP5MC3, ATP5ME, AVEN, BET1, BOLA3, CCDC124, CD2BP2, CENPM, CHCHD3, COX5A, DYM, EIF4A1, ETFB, EXOSC4, FNDC1, FOSL1, GEMIN8, GRHPR, HNRNPA3, HYPK, IDH2, IL3RA, KDELR1, MICOS10, MICOS13, MRPL43, MRPL51, NDUFA10, NDUFA12, NDUFB10, NDUFV1, NUDT5, PEPD, PIP4K2A, PMVK, PPIB, PSMA7, RAN, RIDA, RPN1, SCCPDH, SCO1, SDF2L1, SEC13, SIL1, SLC2A4RG, SND1, SNRNP200, STN1, TOMM22, TUBA1A, UCHL3, YWHAQ, ZNF264, ZNF740

Column: mmc7.xlsx-TableS6-Unnamed_218
Caption: We performed MEGENA on the transcriptomic data corresponding to each sex (Tables S5 and **S6**)  Table S6. Male ferrets: MEGENA network module composition, related to Figure 4
Genes (28): ARL6IP4, CATSPER3, CDKN2C, CHGB, DERA, GDI2, GSTO1, LARP1B, LPL, MNAT1, MRPL35, MTCH2, PLAA, PMM1, PSMD5, PSMD6, RFC3, SIGMAR1, SLC25A3, SMAP1, SNRPC, SPEN, SRP14, TMEM237, UFD1, ZNF213, ZNF234, ZNF384

Column: mmc7.xlsx-TableS6-Unnamed_219
Caption: We performed MEGENA on the transcriptomic data corresponding to each sex (Tables S5 and **S6**)  Table S6. Male ferrets: MEGENA network module composition, related to Figure 4
Genes (15): ADH4, C1QBP, COQ7, CTBP1, CYB5R5, DCPS, HNRNPAB, KMT2E, MGST2, PHB1, POLR2F, POLR2G, RCOR3, RUVBL1, SNRPB

Column: mmc7.xlsx-TableS6-Unnamed_220
Caption: We performed MEGENA on the transcriptomic data corresponding to each sex (Tables S5 and **S6**)  Table S6. Male ferrets: MEGENA network module composition, related to Figure 4
Genes (43): ATAD2, AUNIP, CCDC34, CENPI, CENPT, CENPV, CHEK1, CIP2A, CKAP2, CMTM3, DSN1, ENPP2, FANCI, FEN1, FHL2, FOXP3, GINS3, GINS4, GPSM2, HJURP, ICOS, KIF20A, LIG1, LMAN1, MAF, MCM3, MTHFD2, NCAPD2, ORC1, PCNA, PRDX3, PSMC1, PTPN7, RHNO1, RPN2, SACK1D, SH2D1A, SHMT1, SPC25, STMN1, TTK, TUBB, ZNF367

Column: mmc7.xlsx-TableS6-Unnamed_221
Caption: We performed MEGENA on the transcriptomic data corresponding to each sex (Tables S5 and **S6**)  Table S6. Male ferrets: MEGENA network module composition, related to Figure 4
Genes (9): ATAD5, CHAF1B, FBXO5, KNL1, MCM6, NDUFAB1, PLK4, PSMD1, PSMD14

Column: mmc7.xlsx-TableS6-Unnamed_222
Caption: We performed MEGENA on the transcriptomic data corresponding to each sex (Tables S5 and **S6**)  Table S6. Male ferrets: MEGENA network module composition, related to Figure 4
Genes (20): ABRACL, BCL2L12, CBFB, CCNYL1, DAZAP1, MIX23, NAXD, PHRF1, PIGK, PPIL2, RANBP3, REXO1, SCAF1, SEC16A, SF3A2, SFSWAP, SMG5, TSC2, ZC3H10, ZC3H18

Column: mmc7.xlsx-TableS6-Unnamed_223
Caption: We performed MEGENA on the transcriptomic data corresponding to each sex (Tables S5 and **S6**)  Table S6. Male ferrets: MEGENA network module composition, related to Figure 4
Genes (11): ATP9B, BCAP29, CCDC97, COPB1, DYNC1I2, KMT2B, NDOR1, PCNX3, PPP2R5B, RECQL5, STARD3NL

Column: mmc7.xlsx-TableS6-Unnamed_224
Caption: We performed MEGENA on the transcriptomic data corresponding to each sex (Tables S5 and **S6**)  Table S6. Male ferrets: MEGENA network module composition, related to Figure 4
Genes (56): ACVRL1, ADA2, AIFM2, ARHGEF10L, CAMSAP2, CD244, CD44, CEBPA, CHN2, CSF1R, CYFIP1, DGLUCY, DNAJC1, DOCK1, EMILIN2, EPS8, FILIP1L, FOS, FOSB, GZF1, IL10RA, KLF4, LIMCH1, MBOAT1, MGAT3, MGAT5B, MID2, MITF, MPEG1, MTHFR, MYOF, NCEH1, NOD1, NRP2, NT5DC1, OLFM1, P2RY6, PDE8A, PNKD, PPARGC1B, RASSF4, RHBDL2, RRBP1, SAP30, SERAC1, SESTD1, SHTN1, SLC1A5, SRGAP3, THBD, TM6SF1, TMEM150B, UBTD2, UEVLD, VLDLR, ZNF197

Column: mmc7.xlsx-TableS6-Unnamed_225
Caption: We performed MEGENA on the transcriptomic data corresponding to each sex (Tables S5 and **S6**)  Table S6. Male ferrets: MEGENA network module composition, related to Figure 4
Genes (66): AFF4, AKAP10, ARID4B, ARK2N, ARL5B, ASXL2, ATP10D, BICRAL, BRAF, CCNT1, CDK12, CDK5, CDT1, CNOT1, CNOT6L, CPT1B, CSNK2B, DCAF1, DCP1A, DDX41, DDX6, DHTKD1, EIF4E2, ERO1B, GLG1, HECTD1, KBTBD4, KDM3B, KIAA0232, KIDINS220, KLHL24, KPNA6, LYSMD3, MAP1B, MED13, MPP1, MSL2, MTMR9, NAA10, NELFE, OTUB1, PAN3, PTBP3, RAB5B, RBL2, RC3H1, RPRD2, RSBN1L, RSF1, SAP18, SLC25A5, SMAD4, SMURF2, SON, TAOK1, TMEM97, TMX4, TRAPPC2L, TSTD2, UBR1, WDR48, XRN1, YIPF6, ZBTB33, ZC3H11A, ZNF200

Column: mmc7.xlsx-TableS6-Unnamed_226
Caption: We performed MEGENA on the transcriptomic data corresponding to each sex (Tables S5 and **S6**)  Table S6. Male ferrets: MEGENA network module composition, related to Figure 4
Genes (34): ANKIB1, BRWD3, CCDC22, CCNT2, CEP85L, DDX3X, DUSP16, EID2B, FAM76B, GARRE1, GET3, GPCPD1, HYCC2, ITSN2, KRTCAP2, MED23, MYSM1, NCOA3, PAQR3, PDPK1, PHIP, PKD2L2, PQBP1, PSMC5, RNF38, SF3B4, SLC50A1, SNX17, STX8, TMPRSS9, TNKS, TSLIG2, WNK1, ZNF518B

Column: mmc7.xlsx-TableS6-Unnamed_227
Caption: We performed MEGENA on the transcriptomic data corresponding to each sex (Tables S5 and **S6**)  Table S6. Male ferrets: MEGENA network module composition, related to Figure 4
Genes (11): EZH1, GOT1L1, MACROH2A1, NUDT17, OGT, RANBP17, RNPC3, RPRD1A, TARDBP, ZFC3H1, ZSCAN29

Column: mmc7.xlsx-TableS6-Unnamed_228
Caption: We performed MEGENA on the transcriptomic data corresponding to each sex (Tables S5 and **S6**)  Table S6. Male ferrets: MEGENA network module composition, related to Figure 4
Genes (18): AP4E1, ATXN1L, C2orf68, CHD4, EXTL3, GABPB2, GAS2L3, IKZF2, LNPEP, NSD1, OSBPL8, RFC1, RO60, SP4, STRN, UHMK1, USP24, ZNF445

Column: mmc7.xlsx-TableS6-Unnamed_229
Caption: We performed MEGENA on the transcriptomic data corresponding to each sex (Tables S5 and **S6**)  Table S6. Male ferrets: MEGENA network module composition, related to Figure 4
Genes (12): ATP2B1, CLCN5, ENTPD7, GTF2A1, KCTD20, NCBP3, NIN, SLC23A2, SLC25A36, SMAD5, TBL1XR1, TNKS2

Column: mmc7.xlsx-TableS6-Unnamed_230
Caption: We performed MEGENA on the transcriptomic data corresponding to each sex (Tables S5 and **S6**)  Table S6. Male ferrets: MEGENA network module composition, related to Figure 4
Genes (15): CLOCK, DDI2, DOCK9, EEF2K, EML4, ERCC4, HDAC9, PIKFYVE, RPGRIP1L, SACS, SLC16A1, SOCS7, TMEM131, ZFYVE26, ZNF106

Column: mmc7.xlsx-TableS6-Unnamed_231
Caption: We performed MEGENA on the transcriptomic data corresponding to each sex (Tables S5 and **S6**)  Table S6. Male ferrets: MEGENA network module composition, related to Figure 4
Genes (134): ADAM19, ADAR, ADAT1, ANKFY1, ATP13A1, B4GALT6, BAG4, BFAR, C4orf36, CAPN10, CCL8, CDHR5, CDKN2AIP, CEP152, CFAP410, CGAS, CHRNB1, CLCC1, CMPK2, CNNM4, CSPG5, CTRL, DHX58, DNAJB4, DPEP1, DRAM2, DTX3L, DUSP5, DYNC1H1, EGLN1, EIF6, EXT1, FAM184A, FAM3B, FAP, FLYWCH1, GDA, GPATCH11, HECTD3, HELZ2, HERC5, HERC6, HSH2D, IDO1, IFI44, IFI44L, IFIH1, IFIT2, IFIT3, IFIT5, IL4I1, IRF2, IRF7, IRF9, ISG15, ITGA10, KCNAB2, KHNYN, KYNU, LGALS8, LIPT2, LUZP1, MAMLD1, MARCHF5, MOV10, MPST, MX2, NAP1L2, NLRC5, NMI, NPR1, OAS1, OAS3, OSBP2, PANX1, PARP12, PARP9, PEX11B, PHF11, PML, PRPF3, PSMB10, RASGEF1A, RBM8A, RIGI, RNF213, RSAD2, RTP3, RTP4, SAMD9L, SAMHD1, SCARB2, SDR39U1, SH3GLB2, SHFL, SIDT2, SIGLEC1, SIMC1, SLC10A6, SMC2, SOCS1, ST6GALNAC4, STARD13, STAT1, STAT2, STAT5A, STEEP1, STRIP2, STX6, TAF11, TAGLN, TDRD7, TERF2IP, TMEM229B, TMEM41A, TNFSF10, TNIP1, TRIM21, TRIM22, TRIM25, TRNAU1AP, TSC22D2, TST, TTC31, UBA7, USP25, VDR, WDR37, WDR55, ZBP1, ZNF23, ZNF597, ZNFX1, ZSWIM4

Column: mmc7.xlsx-TableS6-Unnamed_232
Caption: We performed MEGENA on the transcriptomic data corresponding to each sex (Tables S5 and **S6**)  Table S6. Male ferrets: MEGENA network module composition, related to Figure 4
Genes (91): ABHD14B, ACTR8, AGAP2, AOAH, APOL5, ARL14, ATAD1, AXL, BAG3, BAK1, BATF3, BBS9, BMAL1, BMF, BRI3BP, BST2, C17orf58, CACNA1H, CDC14A, CDC14B, CELF2, CYREN, DDX24, DDX60, EPSTI1, FAM171A1, FAR2, GADD45B, GATAD2A, GRIPAP1, GSDMD, HES4, IER3, LGALS3BP, LRRC57, LYL1, MPLKIP, MRPS27, MUC1, NFS1, NHLRC1, OAS2, OASL, OTULINL, P2RX4, PARM1, PDE3B, PDE4B, PSAT1, PSMB8, PSMB9, PSME1, PSME2, PTK2, RAB29, RAB32, RET, RFX2, RIMS3, RNF20, RORA, SAMD4A, SIAH2, SLAMF8, SLC22A7, SLC25A29, SLC25A48, SLC35C1, SLC35D2, SNTB1, SPPL3, ST8SIA6, STOML1, TACC2, TAGAP, TAP1, TK2, TMBIM1, TMEM140, TMPRSS2, TRAFD1, TRANK1, TRIM38, TRIM5, TSPAN2, UBE2L6, USF1, VWCE, WARS1, WDR25, ZSWIM7

Column: mmc7.xlsx-TableS6-Unnamed_233
Caption: We performed MEGENA on the transcriptomic data corresponding to each sex (Tables S5 and **S6**)  Table S6. Male ferrets: MEGENA network module composition, related to Figure 4
Genes (53): ACOD1, ALDOC, ARHGAP24, CAPNS1, CASP7, CASTOR1, CCNJ, CD274, CFLAR, CHMP5, CNOT4, CNOT8, CSF1, DUSP7, DYNLT1, ENTPD4, ETFBKMT, FYB1, GPBP1L1, H3-3B, HCAR1, HPS3, HUS1, IL17REL, IL27, IL6, KCNE3, KCNMB4, KIF3A, KYAT1, MAP3K8, MCL1, NPDC1, NTAN1, NUDT9, OLR1, PCNX1, PLSCR5, PPP4R4, PRDM1, RAB11FIP4, RBP7, RIPK2, SDHAF1, SH2D1B, SLC37A1, SP100, TASL, TLR8, TNFAIP3, TNFSF13B, TXNL4B, WIPF1

Column: mmc7.xlsx-TableS6-Unnamed_234
Caption: We performed MEGENA on the transcriptomic data corresponding to each sex (Tables S5 and **S6**)  Table S6. Male ferrets: MEGENA network module composition, related to Figure 4
Genes (32): AP3D1, BLMH, BRD2, CS, DUS4L, EIF2A, EIF3A, ELAC1, FAM120A, GPR180, HAT1, IPO7, ITGB7, KIAA0586, NNT, PIF1, PKP4, PLEKHA8, PPAT, PRRC1, RMDN2, SLC20A1, SQSTM1, SRP72, TAF9B, TYK2, UGDH, USP19, WEE1, ZC3H3, ZFP64, ZW10

Column: mmc7.xlsx-TableS6-Unnamed_235
Caption: We performed MEGENA on the transcriptomic data corresponding to each sex (Tables S5 and **S6**)  Table S6. Male ferrets: MEGENA network module composition, related to Figure 4
Genes (16): B3GALNT2, CASZ1, CCDC134, CCDC61, CDK19, ERC1, EZR, PARP4, PGM2L1, SEC23A, TMEM147, TRIM56, UBN2, WDFY1, ZC3HAV1, ZNF581

Column: mmc7.xlsx-TableS6-Unnamed_236
Caption: We performed MEGENA on the transcriptomic data corresponding to each sex (Tables S5 and **S6**)  Table S6. Male ferrets: MEGENA network module composition, related to Figure 4
Genes (36): ATM, ATP6V0A2, CCSER2, CHRNE, CNTNAP5, DIABLO, DIPK2A, EDA, FER, GPR15, HACD2, IRF4, ITPR2, MAP3K1, MAP4K5, MAPK8, MNS1, MORN3, MYOM1, N4BP2L1, NSUN3, OTUD3, P2RY10, PPP3CB, RETREG1, S100PBP, SANBR, SESN1, SLC16A10, SLC4A7, STK26, TFRC, TMEM161B, TNFRSF13B, TRIP10, WDR64

Column: mmc7.xlsx-TableS6-Unnamed_237
Caption: We performed MEGENA on the transcriptomic data corresponding to each sex (Tables S5 and **S6**)  Table S6. Male ferrets: MEGENA network module composition, related to Figure 4
Genes (73): ACACA, ACVR2B, ALDH6A1, API5, BAZ1B, BMPR1B, BRCC3, C2CD3, CBLB, CCDC6, CCDC62, CCDC88C, CCSAP, CNOT9, CPSF6, CSTF2T, DHX33, DVL2, EDC3, FER1L5, FIP1L1, FOXO1, GATB, HLCS, HORMAD1, IL17RD, ITGB3BP, KAT6B, KDM2B, KIAA1549, KLHL11, KLHL42, LANCL1, MAN2A2, MKRN2, MMGT1, MRS2, MTOR, MYEF2, NAP1L3, NAPEPLD, NEK9, NLRC3, OXSR1, PDP1, POLR3B, RASGRP1, RNF150, SBK1, SEMA4F, SLC35E3, SLC38A1, SLC7A1, SLC7A6, SLC9A7, SMARCC1, SPTBN1, ST6GAL1, TANGO6, TBL2, THNSL1, TIGD1, TM2D3, TMEM44, TNPO3, TRAPPC3, TUBGCP3, URB1, WDR82, WFIKKN1, ZDHHC23, ZNF169, ZSCAN16

Column: mmc7.xlsx-TableS6-Unnamed_238
Caption: We performed MEGENA on the transcriptomic data corresponding to each sex (Tables S5 and **S6**)  Table S6. Male ferrets: MEGENA network module composition, related to Figure 4
Genes (211): ABCC5, ACHE, AGPAT2, AGPAT4, AGTRAP, AKAP9, ANAPC1, ANXA11, ANXA3, AP1M1, APLNR, ARHGEF6, ARL10, ARPC4, ARRDC2, ASRGL1, ATL2, ATP13A2, ATP6AP1, ATP6V0C, BAIAP2L1, BCL2A1, BCL3, BIN3, CA5B, CAPG, CARF, CC2D1B, CCDC120, CCDC150, CCDC43, CD59, CEP128, CEP162, CEP89, CHAMP1, CHCHD7, CHD1L, CHI3L1, CIB2, CLN8, COTL1, CYBA, CYBC1, DCST2, DDX46, DDX52, DEPP1, DGCR8, DHX29, DNAJC2, DTX2, DZANK1, EDEM2, EFHD2, EFR3B, EHBP1L1, EHD1, EI24, EIF2B5, EIF4EBP1, EIPR1, ELP1, ERGIC3, ERI2, FGR, FPGS, G0S2, GAA, GALNT11, GART, GET1, GGH, GLIPR2, GNB2, GPBAR1, GRN, GTF2I, HCK, HEATR6, HEMK2, HMG20A, HSPA9, HSPB1, HTATIP2, ITGB2, KCNQ1, KICS2, KLHL36, LAMTOR5, LEPROTL1, LITAF, LMNTD2, LPCAT3, LRCH3, LRP5, LSM10, MAP2K2, MAPK14, MAPKAPK5, MBOAT7, MBTPS1, MED16, METRNL, MISP, MSH2, MTFMT, NDRG3, NDUFAF5, NFAM1, NIPA1, NOA1, NOAZFP, NOL8, NOP9, NUDT13, OS9, PATJ, PCM1, PCMT1, PEG3, PGAP2, PIGC, PLEKHG6, PLEKHN1, PLIN3, PPT1, PRDM4, PRIM1, PRKDC, PRSS53, PTPDC1, PUM1, PURG, RAB22A, RARA, RARS2, RBBP7, RBFOX2, RELT, RHOC, RHOG, RINT1, RIOX2, RNH1, RPS6KC1, RRAGB, SELP, SEPSECS, SETD4, SETX, SFXN4, SH3BGRL3, SHROOM2, SKP2, SLC16A3, SLC18B1, SLC25A27, SLC2A6, SLC35A2, SLC35H1, SLC45A4, SLC46A1, SLC9A6, SMIM12, SMPDL3A, SMS, SNAPC3, SOCS3, SPECC1L, SPI1, SRBD1, SRRD, STK24, STK32C, TAF12, TCIRG1, TCP11L1, TERF2, TLE3, TLR3, TMEM268, TMEM62, TNFRSF1B, TOR4A, TRADD, TREM2, TRIOBP, TRPC1, TTC21B, TTYH3, TXLNG, UPP1, URB2, URGCP, VPS16, WRN, XPO4, ZBTB7B, ZCCHC4, ZMYM4, ZNF134, ZNF154, ZNF331, ZNF345, ZNF467, ZNF554, ZNF577, ZNF606, ZNF789, ZNF829

Column: mmc7.xlsx-TableS6-Unnamed_239
Caption: We performed MEGENA on the transcriptomic data corresponding to each sex (Tables S5 and **S6**)  Table S6. Male ferrets: MEGENA network module composition, related to Figure 4
Genes (40): ARHGAP27, CCRL2, CDC23, CDIPT, CPSF3, DAG1, DERL1, EPS8L1, FAM174A, FHL3, FPGT, GEMIN6, GOLM2, HCLS1, HDHD2, HSF4, IER5, INTS13, LST1, MAP4K3, MGAT1, NEMF, NFKBIA, NTAQ1, NUDT3, NUP133, PDLIM2, PRKX, RDX, RGS3, RNASE6, SCAMP2, SRF, STARD4, STRADA, TMEM67, TSLIG3C, UQCRC1, VASP, WDR20

Column: mmc7.xlsx-TableS6-Unnamed_240
Caption: We performed MEGENA on the transcriptomic data corresponding to each sex (Tables S5 and **S6**)  Table S6. Male ferrets: MEGENA network module composition, related to Figure 4
Genes (39): ABHD16A, ADAP1, ATP6V1B2, BCL7C, CHST13, CLIC1, CNN2, COA7, CORO1A, DBNDD2, DHRSX, FAM110A, FGGY, FSAF1, GALNTL5, LAMTOR4, LSP1, MAP6D1, MPHOSPH9, NOM1, NR2E1, OSGIN1, PACSIN2, PKN1, PLA2G7, PMPCB, PRDX5, PREB, PSTPIP1, SERPINA1, SLC39A7, STX4, TIMM8B, TP53BP1, TYROBP, UNC119, YARS2, ZBBX, ZNF346

Column: mmc7.xlsx-TableS6-Unnamed_241
Caption: We performed MEGENA on the transcriptomic data corresponding to each sex (Tables S5 and **S6**)  Table S6. Male ferrets: MEGENA network module composition, related to Figure 4
Genes (14): AKAP8, ANXA1, ANXA5, ANXA7, CAD, CEP250, KCNIP2, MLH1, PAAF1, PHACTR4, PXMP4, RHOA, SART3, TTI1

Column: mmc7.xlsx-TableS6-Unnamed_242
Caption: We performed MEGENA on the transcriptomic data corresponding to each sex (Tables S5 and **S6**)  Table S6. Male ferrets: MEGENA network module composition, related to Figure 4
Genes (97): AASDH, ABCB7, ABCD3, ABHD17C, ACTB, ARSA, ATP6V0D1, ATXN1, C11orf68, CAGE1, CARD19, CBARP, CBX5, CCAR2, CDK8, CFAP20, CSE1L, CWF19L1, CYP2R1, DPF2, EPN1, EXOG, GDPD3, GLCE, GNA15, GNPAT, GNPDA1, HAUS8, HEATR3, HGS, HOOK1, IL17RA, IL40, IL9R, ITPKC, ITPRIP, KIAA2013, KLF15, LAMTOR1, LAPTM5, LMAN2, MAP3K11, MFNG, MMUT, MORN1, MPDU1, MPZL3, MTMR14, MYH9, NET1, NFE2, NFYC, NSMCE4A, NUP155, OCEL1, ORAI3, PROP1, PRR13, PSD4, PTGS1, PXN, QRICH2, RAB20, RELL2, RER1, RHBDD2, RNFT1, SIRT2, SLC3A2, SLC66A2, SNAPC1, SOWAHD, TAX1BP3, TCF12, TEX14, TGFB1, TICAM1, TLN1, TMC8, TMEM115, TMEM184B, TMEM208, TMEM92, TOLLIP, TRAF1, TSC22D4, TSPAN14, UBA2, UBQLN4, USHBP1, WDR11, WDR35, ZDHHC3, ZNF451, ZNF674, ZNF711, ZYX

Column: mmc7.xlsx-TableS6-Unnamed_243
Caption: We performed MEGENA on the transcriptomic data corresponding to each sex (Tables S5 and **S6**)  Table S6. Male ferrets: MEGENA network module composition, related to Figure 4
Genes (92): ARF1, ARHGAP30, ASNS, ASNSD1, ATE1, BAG5, BBS7, BKGD, C17orf75, C18orf21, C18orf54, C1orf52, CEBPZ, CENPU, CIAPIN1, CILK1, CMTM7, COMT, DBNL, DDX20, DLG3, ETAA1, FAM161A, G2E3, GCFC2, GGA1, GNAI2, HACD3, HACL2, HAUS1, INPP5J, KDELR3, LEMD2, LNX2, LRRC42, LRRCC1, MARS2, MDFIC, MED17, METTL15, MRPS10, MTO1, NADK, NAPA, NFKBIB, NFXL1, NUDT12, NUDT19, NUP58, OTUD6B, P4HA2, PAK1IP1, PEX26, PLEKHO2, POLDIP3, POLR2E, PTMS, PTTG1IP, QSER1, RAB35, RBM28, RGS19, RNF220, RPAP3, RTN4IP1, SELENOI, SELENOS, SHKBP1, SMC4, SMC5, SNAP29, SPATA7, SPDL1, SPRYD3, SRFBP1, SRPK1, SRSF3, STK40, SUZ12, TASOR, TEX10, THOC1, TIMM9, TMEM127, TPM1, TPP2, TRUB1, TUBE1, UBA5, VEZT, WDR36, ZNF329

Column: mmc7.xlsx-TableS6-Unnamed_244
Caption: We performed MEGENA on the transcriptomic data corresponding to each sex (Tables S5 and **S6**)  Table S6. Male ferrets: MEGENA network module composition, related to Figure 4
Genes (12): ANKRD28, ATG101, CNPY4, ERBB2, GMFG, MED6, OSER1, PSME3IP1, RBM22, RTF2, RUNX1, SUPT4H1

Column: mmc7.xlsx-TableS6-Unnamed_245
Caption: We performed MEGENA on the transcriptomic data corresponding to each sex (Tables S5 and **S6**)  Table S6. Male ferrets: MEGENA network module composition, related to Figure 4
Genes (38): ANKS1A, ARFIP2, ATXN10, BUB3, CAT, CDC7, CELA1, CTPS2, DIPK1A, DOCK3, DYRK2, EHHADH, EIF2B3, ETS1, GSPT1, IARS1, LIN9, NFATC2, NIPSNAP1, NUP210, PARP16, PDCD4, PPP1R26, RRAS2, SEPTIN11, SLAIN1, SLAMF1, SLC9A9, STIL, THOC3, TMEM109, TSPAN3, TTF2, TXN2, UNG, VAC14, WRNIP1, ZSWIM9

Column: mmc7.xlsx-TableS6-Unnamed_246
Caption: We performed MEGENA on the transcriptomic data corresponding to each sex (Tables S5 and **S6**)  Table S6. Male ferrets: MEGENA network module composition, related to Figure 4
Genes (32): ABI3, ARL4A, BLVRB, BTBD19, BTRC, CARHSP1, CEP83, CHMP4B, CNPPD1, CTSE, DNAJB2, GCAT, H2AC25, HAGH, HEBP1, IFRD2, LRRC28, MIMS2, MKRN1, NME4, PCBP2, PHOSPHO1, PSMF1, RAB3IL1, RNF10, SC5D, TMOD1, TXNL1, UBXN6, WFDC1, YBX1, ZFAND2B

Column: mmc7.xlsx-TableS6-Unnamed_247
Caption: We performed MEGENA on the transcriptomic data corresponding to each sex (Tables S5 and **S6**)  Table S6. Male ferrets: MEGENA network module composition, related to Figure 4
Genes (90): ACSL3, ADSL, AGFG1, AKIRIN2, ALKBH8, ANKRD50, AQP9, ARG2, ARL8B, ATP6AP2, AZIN1, BCL2L15, CACNA2D2, CERS5, CHRM3, CIDEB, CLN6, COLEC11, CRKL, CYTIP, DNAJC3, EDEM1, EEIG2, EFCAB14, EIF2D, ELL2, ETS2, FBXO40, FOSL2, FTO, FXN, GFER, GLYCTK, GPAT4, IFT38, IL18, IL18R1, IL18RAP, IL1RAP, IRAK3, IRAK4, JUN, KIF1C, KLHL2, LACTB, LARS2, LRRC27, METTL9, NAB2, NDFIP2, OAZ2, OMA1, PDHA1, PDK3, PHKG1, POLR1G, PPP4R1, PRKAR1A, PROSER2, PSTK, RAB27A, RABEP1, RABGAP1, RABIF, RASA2, RBBP8, RNF135, RPL3L, RTL5, RTN3, SEC23B, SEC24D, SELE, SGMS1, SLC27A1, SPIDR, SSR1, TBL3, THNSL2, TKTL1, TMED2, TMEM183A, TMLHE, UBIAD1, UIMC1, UTP15, WTAP, XDH, ZFAND5, ZNF438

Column: mmc7.xlsx-TableS6-Unnamed_248
Caption: We performed MEGENA on the transcriptomic data corresponding to each sex (Tables S5 and **S6**)  Table S6. Male ferrets: MEGENA network module composition, related to Figure 4
Genes (133): ACOT9, ADGRE1, ALG8, ASAH1, ASCC1, ASPH, ATOSB, ATP7A, BASP1, BTBD8, CACNA2D4, CASP2, CCR1, CEBPB, CLN5, CMTM6, CNOT3, COA1, COPS3, COQ10A, CPNE8, CSF2RB, CXCR2, DCAF5, DCBLD1, DDA1, DESI1, DGAT1, DMRTC2, ELL, ERAL1, FAF1, FAM185A, G3BP1, GAS7, GBGT1, GMIP, GPR84, GSKIP, HBEGF, HDAC4, HINT3, HIP1, HK3, HMGN4, HS1BP3, HSF1, IFNGR2, INPP4A, ITPRIPL2, IVD, KLF10, KRABD2, LARP4B, LAS1L, LASP1, LMTK2, LYPD4, MAST3, MIPEP, MMP25, MRM3, MRPL46, MTF1, NAP1L4, NAPB, NDRG1, NEDD1, NLGN3, NOL10, NPTN, NRBP2, NUBPL, PALM, PEAK3, PLEKHB2, PLEKHM2, PPP1R3B, PPP2R5C, PREX1, PRKAB1, PSTPIP2, PTAFR, PTGER4, PTPRA, PYROXD1, RAB1B, RPS6KA1, RPS6KA4, SDC2, SEC14L1, SEH1L, SETD9, SGPL1, SIK3, SKIC8, SLAIN2, SLC2A1, SLC35A1, SLC9A1, SNRPA1, SNX18, SPINT2, SQLE, STOX1, STXBP2, SUPT16H, SUPV3L1, SVIL, SYK, TBC1D14, TLR4, TMEM248, TOMM40L, TRAF6, TSEN34, TSEN54, TUFT1, TUT7, UBA1, ULK1, USP39, UTP4, WDR74, YPEL5, YWHAG, ZBTB16, ZDHHC16, ZFP69, ZNF214, ZNF300, ZRANB3, ZSWIM6

Column: mmc7.xlsx-TableS6-Unnamed_249
Caption: We performed MEGENA on the transcriptomic data corresponding to each sex (Tables S5 and **S6**)  Table S6. Male ferrets: MEGENA network module composition, related to Figure 4
Genes (69): AKAP13, ARIH1, ASAP1, BACH1, BLTP3B, BMPR2, CAB39, CBY1, CERT1, CFAP36, COMMD4, CTNNB1, CZIB, DHODH, DOCK5, DXO, F5, FRYL, GPKOW, GPR107, GTF3A, IFT52, IGFLR1, KAT6A, LRRK2, MARCHF6, MCPH1, MEGF9, MRM1, MRPL21, MRPL40, MRPS5, MTMR3, MXI1, NBR1, NOTCH2, PAG1, PCYOX1L, PRKCB, PRR3, QTMAN, RAB43, RAB5A, RB1, RC3H2, RCOR1, REPS2, RFFL, RPS6KA2, SEC24C, SERPINF2, SH2B3, SORL1, SRPRA, ST6GALNAC2, STK10, STOM, SUSD6, TGOLN2, TMEM154, UBR3, UCN, WWP2, YIPF2, YTHDF3, ZC3HC1, ZFYVE27, ZHX1, ZNF217

Column: mmc7.xlsx-TableS6-Unnamed_250
Caption: We performed MEGENA on the transcriptomic data corresponding to each sex (Tables S5 and **S6**)  Table S6. Male ferrets: MEGENA network module composition, related to Figure 4
Genes (26): BUD31, CAP1, CD58, CREM, DALRD3, ECSIT, GLRX, ILKAP, LEPR, MAPK7, MED24, MICU1, MIEF2, MXD1, NAA40, NCAPH2, PFN2, RBM47, SKAP2, SUFU, TIMM21, TSPAN31, UBFD1, WDR6, WLS, ZC3H12C

Column: mmc7.xlsx-TableS6-Unnamed_251
Caption: We performed MEGENA on the transcriptomic data corresponding to each sex (Tables S5 and **S6**)  Table S6. Male ferrets: MEGENA network module composition, related to Figure 4
Genes (11): ARRDC4, ATP1B3, ATP6V1G1, KATNAL1, LAPTM4A, NUBP2, PRX, SLC25A41, SPON1, TCFL5, TEPSIN

Column: mmc7.xlsx-TableS6-Unnamed_252
Caption: We performed MEGENA on the transcriptomic data corresponding to each sex (Tables S5 and **S6**)  Table S6. Male ferrets: MEGENA network module composition, related to Figure 4
Genes (28): ARF4, C12orf71, COMMD7, COMMD8, DNAH10, EMC4, EMC7, ENSA, FRG1, GOLGA7, GRIN3B, HDAC2, MGRN1, MYO1G, NICN1, NPR2, OPTN, PCNT, PSMA5, PSMB2, R3HCC1L, RBM18, SAR1A, SH3GLB1, SNRNP27, SNX8, UGP2, WASL

Column: mmc7.xlsx-TableS6-Unnamed_253
Caption: We performed MEGENA on the transcriptomic data corresponding to each sex (Tables S5 and **S6**)  Table S6. Male ferrets: MEGENA network module composition, related to Figure 4
Genes (16): CARMIL1, CERS6, GPLD1, IGSF22, IL32, ITGAD, KDM1B, KIAA0319, KIAA0513, LDLRAD3, MAP3K3, PADI6, RNF149, SASH3, STAT6, TBC1D8
